Paper: PMC11421655
Gene lists read by software from the paper's tables and supplementary files (Rummagene). Names were converted to human gene symbols, whatever the organism studied; row order is not kept.

Column: sciadv.adn3470_sm.pdf-7-Unnamed_3
Genes (44): ACTB, AIF1, ANXA1, AQP3, C12orf57, C1orf162, CCNA2, CD40LG, CD52, CD74, CDC20, CENPF, CENPW, CLSPN, DHFR, EEF1A1, EEF1B2, EEF1D, FCRL3, GPR183, GPX1, HMMR, IFITM1, IFITM2, IL32, IL7R, KIFC1, KLRB1, LAPTM5, LGALS1, LIMS1, NACA, NPM1, PABPC1, PFDN5, RACK1, RRM2, SARAF, SRGN, TCF7, TMSB10, TPT1, UCP2, ZWINT
